Source: Rummagene, which extracts columns of genes from supplementary tables. Genes are given as human symbols even where the study used another organism, and not in the table's order.

Genes (24): ABCC6 ACSF3 ADAMTS13 ALPL APRT ASXL1 ATP7B BMPR2 DPH1 DUOX2 DYNC2H1 G6PC1 GCM2 HES7 IQCB1 KCNJ1 LAMA5 PAX2 PKHD1 SBDS SLC22A12 SLC26A4 USH2A WT1
Column: JDI-16-1263.nxml-Table_2-Gene_name

Genes (10): ABCC6 ALPL AR ASXL1 BMPR2 DYNC2H1 GCM2 PAX2 PKHD1 WT1
Column: JDI-16-1263.nxml-Table_3-Gene_name

Genes (43): AQP11 AQP2 ARHGAP24 ARHGDIA ARID1A ARID1B ARL13B ARL3 ARL6 ARMC5 ARMC9 ARNT2 ARX ASS1 ASXL1 ATP2A2 ATP6V0A1 ATP6V0A4 ATP6V1B1 ATP7A ATP7B AUH AVIL AVP AVPR2 B2M B3GLCT B4GAT1 B9D1 B9D2 BBIP1 BBS1 BBS10 BBS12 BBS2 BBS4 BBS5 BBS7 BBS9 BCOR BCS1L BICC1 BLK
Column: JDI-16-1263-s001.pdf-1-APRT

Genes (40): BMP7 BMPER BMPR2 BRAF BRIP1 BSCL2 BSND BUB1B C1QA C1QB C1QC C2 C2CD3 C3 C4A C5 CA2 CACNA1D CACNA1H CACNA1S CAD CASP10 CASR CAV1 CC2D2A CCBE1 CCDC22 CCDC28B CD151 CD19 CD2AP CD320 CD46 CD81 CD96 CDC5L CDC73 CDKN1B CDKN1C CEL
Column: JDI-16-1263-s001.pdf-2-BMP4

Genes (42): CEP104 CEP120 CEP164 CEP19 CEP290 CEP41 CEP83 CFB CFH CFHR1 CFHR2 CFHR3 CFHR4 CFHR5 CFI CHD1L CHD7 CHRM3 CHRNA3 CHST14 CISD2 CLCN2 CLCN5 CLCNKA CLCNKB CLDN10 CLDN16 CLDN19 CNNM2 COL11A1 COL18A1 COL4A1 COL4A3 COL4A4 COL4A5 COL4A6 COL5A1 COPA COQ2 COQ6 COQ7 COQ9
Column: JDI-16-1263-s001.pdf-3-CENPF

Genes (43): COX14 COX20 COX6B1 COX7B COX8A CPLANE1 CPT1A CPT2 CRB2 CREBBP CRKL CRTAP CSPP1 CTC1 CTNS CUBN CUL3 CYP11A1 CYP11B1 CYP11B2 CYP17A1 CYP21A2 CYP24A1 CYP27B1 CYP2R1 DCDC2 DCHS1 DDX59 DGKE DHCR7 DIS3L2 DKC1 DLC1 DLG3 DLL3 DLL4 DLX4 DMP1 DNA2 DNAAF1 DNAJB11 DNASE1L3 DNMT3B
Column: JDI-16-1263-s001.pdf-4-COX10

Genes (42): DSTYK DUOX2 DYNC2H1 DZIP1L EBP EDNRA EFEMP2 EGF EHHADH EIF2AK3 EIF2B4 EMP2 ENG ENPP1 EPG5 ERBB3 ERCC4 ERCC6 ERCC8 ESCO2 ETFA ETFB ETFDH EVC EVC2 EYA1 FAH FAM149B1 FAM20A FAM20C FAN1 FANCA FANCB FANCC FANCD2 FANCE FANCF FANCG FANCI FANCL FANCM FASTKD2
Column: JDI-16-1263-s001.pdf-5-DPH1

Genes (43): FBLN5 FBXL4 FGA FGF10 FGF20 FGF23 FGFR1 FGFR2 FGFR3 FKBP14 FLCN FLNA FLNB FLT4 FN1 FOXC1 FOXC2 FOXF1 FOXL1 FOXP3 FRAS1 FREM1 FREM2 FUZ FXYD2 G6PC1 GALNT3 GANAB GAPVD1 GATA3 GATA6 GATM GBA1 GCDH GCK GCM2 GDF2 GDF6 GDNF GLA GLB1 GLI3 GLIS2
Column: JDI-16-1263-s001.pdf-6-FAT4

Genes (41): GNA11 GNAS GNB1 GPC3 GREB1L GREM1 GRHPR GRIP1 GSK3B GSN HBB HDAC8 HES7 HGD HNF1A HNF1B HNF4A HOGA1 HOXA1 HOXA13 HOXD13 HPRT1 HPS1 HPSE2 HRAS HS2ST1 HSD11B2 HSD17B3 HSD17B4 HSD3B2 HSPA9 HSPG2 HYLS1 IFT122 IFT140 IFT172 IFT27 IFT43 IFT57 IFT74 IFT80
Column: JDI-16-1263-s001.pdf-7-GLIS3

Genes (42): INF2 INPP5E INPPL1 INS INSR INVS IQCB1 IRF6 ITGA3 ITGA6 ITGA8 ITGB4 ITSN1 ITSN2 JAG1 JAM3 KANK1 KANK2 KANK4 KANSL1 KAT6B KCNA1 KCNH1 KCNJ1 KCNJ10 KCNJ11 KCNJ16 KCNJ5 KCNK3 KCTD1 KDM1A KDM6A KIAA0586 KIF14 KIF7 KL KLF11 KLHL2 KLHL3 KMT2D KRAS KYNU
Column: JDI-16-1263-s001.pdf-8-IKBKAP_ELP1

Genes (41): LAGE3 LAMA5 LAMB2 LAMB3 LAMC2 LCAT LDHA LFNG LHX1 LIFR LMBRD1 LMNA LMX1B LONP1 LPIN1 LRIG2 LRP2 LRP4 LRP5 LTBP4 LYZ LZTFL1 MAFB MAGED2 MAGI2 MAP2K1 MAP2K2 MAP7D3 MAPKBP1 MAPRE2 MAX MBTPS2 MC4R MEFV MESP2 MKKS MKS1 MLH1 MMAA MMAB MMACHC
Column: JDI-16-1263-s001.pdf-9-L1CAM

Genes (39): MMP1 MNX1 MOCOS MRPS22 MSH2 MSH6 MTM1 MUC1 MVK MYCN MYH11 MYH9 MYO1E NAA10 NADSYN1 NARS2 NBN NECTIN1 NEDD4L NEK1 NEUROD1 NEXMIF NF1 NFIA NHP2 NIPBL NLRP3 NOS1 NOTCH2 NOTCH3 NPHP1 NPHP3 NPHP4 NPHS1 NPHS2 NR0B1 NR3C1 NR3C2 NSD1
Column: JDI-16-1263-s001.pdf-10-MMADHC

Genes (43): NUP107 NUP133 NUP160 NUP205 NUP85 NUP93 OCLN OCRL OFD1 OPLAH OSGEP OXSR1 PAF1 PALB2 PAX2 PAX4 PBX1 PC PCBD1 PDE6D PDSS1 PDSS2 PDX1 PET100 PEX1 PEX10 PEX11B PEX12 PEX13 PEX14 PEX16 PEX19 PEX2 PEX26 PEX3 PEX5 PEX6 PGK1 PGM3 PHEX PHF2 PHGDH PIBF1
Column: JDI-16-1263-s001.pdf-11-NSDHL

Genes (43): PIGA PIGL PIGN PIGT PIK3CA PIK3R2 PITX2 PKD1 PKD2 PKHD1 PLCE1 PLCG2 PLG PLOD1 PMM2 PNPLA6 POMC POMT1 POR PORCN PPP1R15B PPP3CA PQBP1 PRKCA PRKCD PRKCSH PRODH PROK2 PROKR2 PRPS1 PSAP PTEN PTH PTH1R PTPN11 PTPRO PUF60 PYGM RAB18 RAB23 RAB3GAP1 RAB3GAP2 RAD51C
Column: JDI-16-1263-s001.pdf-12-PIEZO2

Genes (42): RAP1A RAP1B RBBP8 RBM10 RBM8A RBX1 RECQL4 REN RERE RET RIN2 RIPK4 RIPPLY2 RMND1 ROBO2 ROR2 RPGRIP1L RPL11 RPL26 RPL35A RPL5 RPS10 RPS17 RPS19 RPS24 RPS26 RPS28 RPS29 RPS7 RRM2B RTTN SALL1 SALL4 SARS2 SBDS SC5D SCARB2 SCN4A SCNN1A SCNN1B SCNN1D SCNN1G
Column: JDI-16-1263-s001.pdf-13-RAI1

Genes (43): SDCCAG8 SDHB SDHC SDHD SEC61A1 SEC63 SEMA3E SERPINH1 SETBP1 SF3B4 SGK1 SGPL1 SHH SI SIX1 SIX2 SIX5 SLC12A1 SLC12A2 SLC12A3 SLC16A12 SLC17A5 SLC1A1 SLC22A12 SLC25A1 SLC26A1 SLC26A3 SLC26A4 SLC2A10 SLC2A2 SLC2A9 SLC34A1 SLC34A3 SLC36A2 SLC37A4 SLC3A1 SLC41A1 SLC4A1 SLC4A4 SLC5A1 SLC5A2 SLC6A19 SLC6A20
Column: JDI-16-1263-s001.pdf-14-SCO1

Genes (42): SLC7A9 SLC9A3 SLIT2 SLX4 SMAD3 SMAD9 SMARCAL1 SMARCE1 SMC1A SMOC1 SNRPB SOX11 SOX17 SOX18 SOX3 SOX9 SPECC1L SPINT2 SQSTM1 SRCAP STAR STK11 STK39 STRA6 STRADA STUB1 STX16 SUCLA2 SUCLG1 SUFU SUGCT SYNPO TACO1 TAPT1 TBC1D1 TBC1D20 TBC1D24 TBC1D8B TBCE TBX18 TBX3 TCTN1
Column: JDI-16-1263-s001.pdf-15-SLC7A7

Genes (40): IFT54 TCTN3 TFAP2A THBD THOC6 TMCO1 TMEM107 TMEM127 TMEM138 TMEM216 TMEM231 TMEM237 TMEM67 TMEM70 TNFRSF1A TNS2 TNXB TP53RK TP63 TPRKB TRAIP TRAP1 TREX1 TRIM32 TRMT5 TRNT1 TRPC6 TRPM6 TSC1 TSC2 TSR2 TTC8 TTR TWIST2 TXNL4A UBE2T UBE3A UBR1 UCP3 UMOD
Column: JDI-16-1263-s001.pdf-16-TCTN2

Genes (39): UPB1 UPK3A UQCC2 UQCRB UQCRQ USH2A USP9X VANGL1 VDR VHL VIPAS39 VPS33B WAS WDPCP WDR35 WDR4 WDR72 WDR73 WFS1 WNK1 WNK2 WNK3 WNK4 WNT3 WNT4 WNT5A WNT7A WNT9B WT1 XDH XPNPEP3 XPO5 XRCC4 XYLT2 YAP1 ZAP70 ZIC3 ZMPSTE24 ZNF365
Column: JDI-16-1263-s001.pdf-17-UMPS

Genes (8): ABCC6 DYNC2H1 GCM2 LAMA5 PAX2 PKHD1 SBDS WT1
Column: JDI-16-1263-s001.pdf-21-PKHD1

Genes (14): ADAMTS13 APRT ATP7B DPH1 DUOX2 G6PC1 HES7 IQCB1 KCNJ1 LAMA5 SBDS SLC22A12 SLC26A4 USH2A
Column: JDI-16-1263-s001.pdf-22-ASXL1

Paper: PMC12209513
